Paper: PMC10781861
Source: Rummagene, which extracts columns of genes from supplementary tables. Genes are given as human symbols even where the study used another organism, and not in the table's order.

Column: 253_2023_12903_MOESM2_ESM.xlsx-Tb_rep_1-Gene_Symbol
Caption: translation elongation factors, mitochondrial proteins, α- and β-tubulins, and some other proteins (Supplemental Table **S1**)  Supplementary file2 (XLSX 6148 KB)
Genes (30): ACTB ADAM8 AGT AHSG ALB APOA1 CAT CSN1S1 FLG2 HRNR IGL KRT1 KRT10 KRT14 KRT16 KRT2 KRT32 KRT5 KRT6B KRT7 KRT74 KRT77 KRT81 KRT9 LYZ PPIA PRDX1 PRSS1 SERPINA1 TXN

Column: 253_2023_12903_MOESM2_ESM.xlsx-Lm_rep_1-Gene_Symbol
Caption: translation elongation factors, mitochondrial proteins, α- and β-tubulins, and some other proteins (Supplemental Table **S1**)  Supplementary file2 (XLSX 6148 KB)
Genes (22): ACTB ADAM8 AHSG ALB CAT FLG2 HRNR IGL KRT1 KRT10 KRT14 KRT16 KRT2 KRT5 KRT6B KRT74 KRT77 KRT9 PRDX1 PRSS1 SERPINA1 SERPINC1

Column: 253_2023_12903_MOESM2_ESM.xlsx-Lm_rep_2-Gene_Symbol
Caption: translation elongation factors, mitochondrial proteins, α- and β-tubulins, and some other proteins (Supplemental Table **S1**)  Supplementary file2 (XLSX 6148 KB)
Genes (16): ACTB ADAM8 ALB HRNR IGK KRT1 KRT10 KRT14 KRT16 KRT2 KRT5 KRT6A KRT6B KRT9 PRDX1 PRSS1
